Paper: PMC6376555 (part 2 of 2)
Source: Rummagene, which extracts columns of genes from supplementary tables. Genes are given as human symbols even where the study used another organism, and not in the table's order.

Column: Suppl_Table6_xyz11965c0dc4b98.xlsx-Sheet1-Gene_3
Caption: Supplementary material
Genes (1582): ICMT, SHC1, TACR2, N4BP2L2, ANKS4B, MACF1, SMU1, NUDT3, COQ7, FOXRED2, H2AC13, HES2, WDR26, FOXP1, ZNRF2, ZCCHC3, KIF13A, OXR1, PON1, QRFPR, ELOVL6, FZD9, RPS19, BCL2L2, SPIB, COX20, FAM193A, TIPE1, CCND1, DUSP7, HSPA14, NR2F6, CFAP97D1, PLAC8, SFXN5, PTX3, PAQR5, UNG, SUPT16H, HMX3, SLC8A1, CNTN4, SLC16A4, INMT, ZNF610, NSUN3, WDR53, DDAH1, CORO1B, ZWINT, DLC1, H2BC18, NF2, RAB22A, YOD1, ZNF24, DSTYK, CUL3, CDCA7, METTL8, RHOT2, DDI2, CENPN, PDHB, NOM1, DNAJC28, RBM41, IER3, EIF4EBP2, PDCD6IP, MEF2C, RORA, SPINT3, IL17REL, RTN2, HSP90B1, LIF, DROSHA, KREMEN1, ORC1, CAMSAP2, FLT1, ZBTB34, BICDL1, THSD7A, NKX2-2, SLC1A5, SEMA4F, ARFGEF3, WDR46, PRDM1, PLXNA3, DBN1, MYRF, TMPO, STX4, H2BC15, JAG1, LRRD1, RPS2, UBE2Z, RFTN2, SNX1, ESR2, MCL1, CLDN12, AKT1, COX6B1, RAB15, MINK1, MRNIP, DNAL1, H3C15, TNFRSF10B, ASCC1, SDC3, BRI3BP, HLA-A, ZNF174, GPR153, BEST3, TIMM29, DHX40, KLHL20, PGBD4, ZNF573, ZNF682, SLC7A5, TEAD3, MLLT10, PTK6, ZNF514, SYNRG, COX18, TNIP2, ZNF543, SC5D, H2AC14, QKI, SERF1A, HEXIM1, CMPK1, IGF1R, NFIB, TRIAP1, FAM9C, LHFPL2, GOSR1, H2BC3, SGSM2, KLHL3, C15orf40, MRPS17, ITGB1, SLC6A4, H1-4, EIF4EBP1, FKBP14, POPDC1, CEMIP2, NHP2, TTC9, PPIL6, BNIP3L, SLC22A23, PSMA2, TUBA1B, PEX5L, PSMD9, AVL9, FBXW7, BAG6, BCAT1, ISG20L2, BTG1, TACO1, GK5, BCORL1, XRCC2, H2AC21, UBOX5, COL18A1, FKBP4, ANKS1A, HERPUD2, EIF1, XTBD1, RAB36, SAR1B, TSPAN6, NDUFB5, ITPRID2, ATP5MC3, USP6NL, LAMB1, PRDM2, EFCAB11, GINS4, HADHB, ECT2, CTNNBL1, TFPI, YARS1, INTS7, FRS2, ZNF578, SASH3, NR3C1, CADM2, CTSE, CXCR4, EPB41L3, MCRIP2, TAF1D, RAB35, WNK2, DYRK2, RFT1, C21orf91, MIXL1, H2BC17, LRPPRC, CD46, E2F1, FAAP24, CHAF1B, EIF2S1, ZFHX4, RTN3, UBL4A, PIGG, UBXN4, LSM11, TRIB1, WSB1, PLCG1, TMOD3, ABRAXAS1, IL6, PRXL2B, ZNF703, CTIF, RUSC2, CLPB, HFE, AKR7A2, E2F3, CCL3, CCDC30, NDFIP2, PCNX2, MYO1D, TBC1D13, STK40, STAT3, FAHD1, MICA, ABCB1, ZC3H11A, CLIP4, PATZ1, TRPC4AP, AKAP12, TGFBR2, FAM216B, CHEK2, BCAS4, KIAA1191, H3-3B, SETD7, H1-2, HIVEP1, ZYX, STMP1, CDK6, BTC, NTMT1, MLH1, CEP72, DLGAP5, ABCC1, GJA1, SYNPO2L, MIGA2, CIDEC, HOOK3, GABPB1, OLFML2A, PABPC1, GLIPR1, MYLIP, KLHL9, DEGS1, KLRD1, METTL27, RFK, KLHL12, TCEAL1, XRN2, BLCAP, SAMD12, SLC47A1, FHIP1B, NFIX, SRRM1, CELF1, LMOD2, PTMA, YIPF6, NDUFV3, REXO1, CCND3, ZKSCAN4, HOXB3, CSTF2, GOSR2, YTHDF3, SIPA1, NAA30, FUT9, SLC2A4, SINHCAF, CD276, CCAR2, CNNM4, NFYB, RAB10, PCYOX1, RIF1, GNL3, PTGS2, ASB16, CARM1, NOL9, GJD3, CCT3, ASGR2, TM4SF1, DEFB105B, MSI2, SPRYD4, LIN52, SMAD4, TMEM100, MTRF1L, POLR3G, CRK, CAPRIN2, RAB3C, ACP1, WDR6, COX10, STAC2, MED18, CLCN3, XIAP, TAL1, CYP1A1, RBM12B, KPNA2, OTUD7B, SRGN, ZNF805, SLC25A16, SH3BP5, TMEM59, SNRK, SSH2, DNMT1, PCBP2, MED13, LSM3, IRAK1, GNB5, PLAGL2, MBD2, CHCHD5, VARS1, H3C6, MCF2L2, SSBP2, FBXL18, FUT1, LY6G5B, SEC14L5, CLPP, NKIRAS2, ZNF264, HNRNPA1, ZEB1, FKBP1A, SMAD7, SMARCD1, LRATD2, MTA1, STK4, ARTN, WWC1, ADAMTS15, TMA16, CHMP2B, M6PR, CAPZA2, SLC46A3, ZNF554, TCF7L2, HOXC13, POU2F3, SH3BP4, RASGEF1A, RAB23, STUM, ATOX1, TMEM119, LIAS, TMEM245, JUN, APOC3, SPRED1, BCAR1, GOLGA7, RBM23, PIGR, FAM167B, DARS2, HNRNPF, TMEM151B, SMARCA5, XPO1, MCUR1, RAB3B, ABHD5, TBK1, TEF, SOCS5, ANGEL1, CREB1, CSNK1A1, H2AC11, RAD51D, NME6, CEP104, MASTL, ATP13A4, PTGR3, MAPK7, MELK, CAB39, RNF34, IKZF3, SAMD8, RPL9, DAND5, SP1, DUSP2, MFAP2, FOXO1, LSM2, ABHD12, SIX4, ARL8B, FAM89A, CFAP68, MCM7, ZNF394, POMGNT1, SELENOS, ZKSCAN8, LRIF1, CSNK2A1, MARK2, CPM, ANP32B, STON2, LEPROTL1, NHSL2, ATP1B3, MAP3K2, MTRFR, LIN9, GRWD1, ATXN2L, SRPX2, CSE1L, DAZAP2, EPHB3, KLK10, CXCL2, BKGD, TFAP4, CD55, NUGGC, MAD2L1, BAG4, HSP90AA1, FBLIM1, CRLF3, PIGO, ESRRA, TRAF3IP2, EP300, ZNF292, PEBP1, TMEM209, SSH3, TNRC6B, CD28, C1R, C9orf40, TOX, ARHGAP42, LANCL3, KLF4, SLC9A7, MKNK2, CPNE1, ABHD15, RPRD2, LYRM4, H3-5, CTPS2, SLX4, TMEM127, TGFB2, SEMA4C, USP28, RNF222, HOXB5, EXO5, FMNL2, TSR1, WNT7A, UBTF, ESR1, FBXL2, IGF2, CDK2, H2AC7, ZNF695, DNPEP, CCDC125, ZNF207, RUNX3, BUB1, MIGA1, DDX19B, DSEL, AAAS, SERINC1, ZEB2, MYPN, ARL4D, TBL1XR1, GALNT3, AGMAT, ARL10, GIGYF1, PLS1, CNN2, RMND1, RGMB, KMT2D, MCTS1, CALM1, SLC24A4, HSPA4L, NT5DC2, LONRF2, KHNYN, CRTC3, ADNP2, RAB42, F9, CASP2, TRPV2, TMPRSS6, UBB, BBX, TBC1D22A, PSMG2, CYP20A1, MOCS2, ZNF134, SMYD1, EOGT, N4BP2, UMPS, NUFIP2, FTSJ3, BHMT2, CDC42, SESN3, INKA2, MBNL3, TPD52L1, SHOC2, GDE1, ZNF878, TLK1, ZNF791, ZNF426, CEP97, MDM2, HIP1, TPD52, NR2C2, RGR, CCDC6, TOR1AIP1, THRA, HACE1, SLC41A1, TNIP3, PBX2, CFTR, MAN2B2, RRP7A, TSC22D1, ROCK2, ISCA1, LATS2, KPNA5, CACNG8, TMEM65, UGDH, SH3GLB1, CYCS, ELK4, PDZD8, PHF19, ATL2, MYH9, H3C3, UFC1, WDR45B, ZFP91, PALS1, MORC1, KLHL27, IL6ST, HAS3, HSPA1A, TANGO2, TSTD2, DHRS13, TENT4A, KRT74, TMEM192, CCSAP, TEX261, ACAD8, NOVA2, RREB1, FXYD5, ZNF343, SATB2, PXMP4, AGO4, GTF2H2C, NPTX1, UBA2, TPR, PCMTD1, ACSL4, LSM10, VWA7, KLF11, NT5C2, TXLNA, CD36, ZNF267, KCNE4, KIT, ZNF7, CCND2, INSIG1, PPEF2, KBTBD8, CCNT2, ZNF460, IRF2, CDC14B, TMEM41A, GPX8, PHIP, DENND1B, ZNF365, PAICS, BSCL2, SGSM1, LIMCH1, TMEM67, WDR73, RAB11FIP4, REST, C3orf70, KLF3, TOM1L2, WASF3, GAPVD1, BAG1, EPG5, SRCAP, PARD3, AURKA, RNF115, BAMBI, CLK4, PAK2, CTBP1, ABLIM1, CHRM3, KCTD2, HNRNPA1L2, SNX20, FYCO1, VGLL4, RNF19B, SLC27A4, TPM4, CHST2, CDS1, FANCA, SPCS3, TRRAP, TAOK1, PUM1, DCAF7, SNX5, LOX, HNRNPR, RSL1D1, EPM2AIP1, NPFFR1, COASY, RNASEH2B, SF3A1, CCR2, ZNF585B, SDHA, SOX2, FERMT2, IRGQ, RAB3D, FBXL16, MITF, TUBA1C, ANKRD62, TRDMT1, RNF20, TMEM134, RPS15A, F8A2, FHIP2A, SGPP2, URB1, RCAN3, RANGAP1, ZNF532, ZNF865, RAB9B, SPIN4, SEC24A, MGMT, SHE, TWF1, TIAL1, PDE4C, TRMT10B, SF3B3, SH3D19, GRPEL2, OLR1, KCND3, ZDHHC9, TMCO1, RBBP6, TBC1D15, H2AC1, PRKCSH, IRAK4, MATR3, CBX5, TP53, EMC1, ZFP62, PPP1R37, QTRT2, OTUB1, ICA1L, SLC33A1, MAPKAPK5, CAVIN1, PPIL4, UNC119B, EFNA3, HOXD10, MACIR, ENTPD4, ZFYVE26, MAGED1, ZNF462, FPR3, GPATCH8, NUP42, SLC12A5, VMA21, TLR7, BAD, APH1A, TRAM2, NIT1, ZNF43, ATM, SLC25A33, DNAJB4, NTRK3, RIC8A, POLR3K, PTPDC1, SERPINE1, RPL17-C18orf32, CCNE2, ELMO2, ZNFX1, MPRIP, RIN2, THEM4, PDGFRB, ARHGDIA, FSCN1, ZFP69B, PFKP, HMBOX1, DAD1, AKT2, ZNF135, JMJD4, ZFHX3, HABP4, PCLAF, SLAIN2, GPR75, RESF1, NRF1, NLGN4X, EDA2R, SPCS1, F2RL1, ANXA5, PHF14, SMOX, EIF1AD, ENC1, ALPK3, TUFT1, ABCG8, WDR37, UCHL3, TERF1, SGTB, MFN1, ZNF417, RPL15, BRWD3, STX16, LOXL2, KBTBD6, DR1, MTA2, MRPS10, ZNF446, RHOB, MBNL1, SHCBP1, MDM4, ANKRD50, LMO2, RTL8C, H3C1, ONECUT3, LIMA1, SLC35E2B, H3C7, SP3, RAB21, GTF2IRD2B, NPTN, BTBD1, SCARB1, RAB5B, PRPF4, ULBP3, CARD11, ENTPD1, PDE3A, TM4SF5, BCL11B, CCDC198, FN3K, G3BP1, IPO9, VTI1A, BCL2, PRKACB, ZBTB22, SPRING1, MLLT1, FAABTP, WASL, IRS4, POLR2D, SPTBN2, ZBTB8B, PLA2G12A, STXBP2, RBM3, MAGI3, PRSS21, SETD1A, ITGA2, ARSB, ARK2C, KDR, COA4, MAGEB4, HAUS3, KCNJ8, SLC35F5, API5, ZMAT3, ST13, IL20RB, TBX3, NOTCH1, PEX2, KBTBD2, NFATC2IP, DNAJC10, RBM27, USF3, ZNF646, NDEL1, MED28, RNF135, GTF2E1, PER1, GLO1, SRD5A1, H2BC13, TMTC3, LAX1, NECTIN1, EPGN, SUGP1, FZD5, TECPR1, LDHD, S1PR2, CA6, EZH2, OCIAD1, RPL14, BMP3, BAP1, TMEM184C, NR2F2, SORCS2, SNAP47, EEIG2, C1QTNF6, POLR3A, NR1D2, GNB4, ZNF804A, PTPN12, UTP18, RAD23B, H1-5, CS, MAP4, FEM1A, RBM28, RNASEH1, F2RL2, STARD5, VXN, ZFPM2, RPL4, MSRB2, H3C10, NBEAL1, UBXN2A, FDFT1, SUCO, ZNF154, FBXL7, SIK1, SNRPD3, FEM1B, TNFRSF13B, IRS1, SERF2, CAPRIN1, ZFX, PPIA, DPP8, AR, H3C14, PRSS16, PAX4, LUZP1, NPR1, H3C4, NMNAT2, MANEAL, H3C2, PARP2, FOSB, PDXK, VPS53, C6orf47, ELMOD2, TIMM17A, PARP1, H2BC11, STAT5A, IMPDH1, MYB, CHST6, N4BP1, LPAR2, ADAT2, SMAD2, H3C12, H2BC26, ARL5B, IRAK1BP1, FZD6, MAP1B, PAX9, MTHFD2, MYLK3, MCMBP, DNAJB13, HAS2, SUPT7L, EEA1, ZNF383, E2F6, MTDH, KCNK6, DNMT3B, CREBRF, MALT1, ACOT9, FRMD8, STARD10, PTPN4, RNF2, TBCCD1, TLN1, GTF2H3, GBP6, ZBTB47, ABCF3, BAG2, DNAJB6, PHF8, KDM1A, CLEC2D, EIF5AL1, MICB, GON7, GUSB, CDIN1, ARK2N, DHCR24, TNKS2, SLC28A1, GATAD1, MYO1F, ATP6V1C1, ST3GAL2, TRAPPC10, FGF7, SNX24, NUP43, LIX1L, RRAS2, VEGFA, ZNF385A, NCBP2, OSTM1, GPRIN3, BACH1, HOXA13, SREBF2, PTCD1, RAMAC, TERF2, SUPV3L1, MED29, FOXJ2, FAM91A1, GEMIN8, ZNF106, PPM1H, DMKN, H2BC9, FUNDC1, PTBP2, TXNDC16, MPL, YES1, LYRM2, TJAP1, NRBP1, SREK1IP1, TXNIP, DNAJB14, CMC4, ATP8B3, KIF6, HM13, ATXN1, DEFB105A, RASSF8, CD40, A1BG, ARID4B, SEC23A, TECPR2, SON, ZKSCAN1, MAP2K2, EIF2B2, TUBB2A, ACAP2, TIMM10, PTP4A3, NRN1, C3, PIGA, CIB2, UBE2V2, LGSN, MAN2A1, C1orf50, TMEM167A, HOXC8, ZNF331, YBX1, TIMM8A, PTGIS, NCOA3, DRAXIN, ERBIN, PEX11A, TUFM, CHRFAM7A, CHAC1, RNF41, PRXL2C, SBNO1, RHOC, H2AC12, DENND4B, HMGA2, CNKSR3, RPTN, ZNF454, ZC3HAV1, CACNG7, INO80D, PXN, STX1B, RPL36A, ETFBKMT, XKR7, SERF1B, TRIM56, NAMPT, USH1G, ERMP1, BTNL3, CDKN1A, BBS5, SERPINH1, PDE12, C14orf119, PMAIP1, PFAS, LAMTOR5, TRIOBP, HIPK3, EDNRA, DNAJB9, YWHAZ, ZNF665, GPR155, GATA4, ZNF772, DDX53, PRRG4, A4GALT, POLM, ZNF277, RPL29, POFUT4, SLC35H1, MSH3, PRLR, PHLDA3, AGO3, RAP1B, P2RX3, UBAP2L, STMN1, RND3, GATA6, ARRB2, NKAP, F8A3, CHUK, TIMM10B, DPYSL2, GTF3C1, RERE, PARD6A, URGCP, EYA4, YIPF4, LONRF3, SERPINA3, VCL, TCF7L1, ANKRD33B, ACOX1, PNRC1, SERPINF2, TNRC6A, ZNF347, SLC35F6, NT5DC1, GABARAPL1, ARPC3, DCTN6, TVP23C, POU2F1, SACK1F, TBXA2R, C1orf35, ACADSB, DGKE, H2AC19, USP15, BMI1, SUZ12, CDH1, SPTLC1, ZNF621, EXOSC2, KCNA7, SANBR, CDC27, ERGIC2, AKT3, EIF3H, ACBD4, ABCC6, FUS, IFFO1, ZNF766, EMC10, DIS3L, PFKL, NUP98, PSMF1, TMEM70, SHH, CCDC59, NCOA6, MTMR9, RPL12, CXCL8, PIN1, UNK, HNRNPC, OPA3, GDF11, ABT1, ZBTB18, H3-4, HAUS8, EHD4, PPP1R14C, VEGFC, FNIP1, VAC14, HSPA1B, WAC, TLE3, AP2M1, RAB11FIP1, STEAP3, ELAVL2, KCNMB1, NCOA2, SIX5, MPDU1, CDIPT, ADAP1, FICD, ZBED1, KRAS, TMED4, GTF2IRD2, MMP15, MSN, HYPK, LCLAT1, BZW1, PSMD3, FABP7, GALNT1, GRK7, ZNF101, CRCP, DCTN5, TTC33, FAM114A1, BMP7, DENND5B, NABP1, DDR2, DNA2, PEF1, RNF125, ETNK1, NFIA, DNTTIP1, CRISPLD2, RGS5, PAFAH1B2, SYMPK, MFSD2A, ATAD2, KIAA1671, UBE3B, SLC11A2, HIPK2, CRKL, EHHADH, FOXO3, RBM47, PSD3, CXCL10, SLC7A11, ZNF398, PARD6B, HMGB1, SNRPE, ZBTB44, DDIT4, VPS37B, MON1B, ETV3, ITGB3BP, MCCC2, TP53INP1, COX19, RTF1, GYS1, ADAMTS17, PTGES2, PDPK1, TOMM20, NGRN, H2AC20, MSMO1, WBP1L, KDELR1, CNN3, USP9X, PHF7, RASSF2, ABI2, ZNF785, PRIM1, H2AC8, ANGPT4, PAX6, PELI1, SRSF7, CALHM5, SECISBP2L, CCT4, TADA2B, SERPING1, TULP4, H3C13, QRSL1, TMEM64, UBE3C, LMNB1, POLR3F, LETM1, LYPD6, B2M, UBE4A, TPGS1, SEC23B, KLK2, SLCO4C1, FN1, ZNF326, UBE2D1, ETS1, SLC7A14, HSPA13, CDCA4, ORAI2, ZDHHC18, PRRC2A, UBN2, BMP8B, RBPJ, IP6K3, PDE1B, PLEKHA3, DNMT3A, ANKFY1, ZBTB33, LYZ, NPAT, FKBP5, NPY4R, RAB18, ISCA2, FOXK2, ST8SIA5, PAIP1, FOXJ3, IFNAR2, NEK8, NXPH3, FAM168A, PRXL2A, AVPR1A, PBX3, KLHL15, HNRNPDL, H1-0, SDHAF2, LIMD1, APEX2, SLC39A14, CENPV, GSTO2, LEFTY1, HNRNPA3, H2BC1, ZNF280B, ZER1, ZNF429, CCNG1, KLHL11, GOLGA3, DDTL, SFT2D3, VHL, H2AC18, NLRP9, TMEM38A, ARHGEF7, ZYG11A, PTPRD, MRPS21, TRIM13, WDR13, RANBP10, TAB1, ELOC, GPBP1L1, GPI, TRMO, FHDC1, KLHL21, VASP, AKIRIN1, APOH, KIAA0513, DGCR6L, F2RL3, QSOX1, ALG14, H1-6, PPIB, YEATS4, C18orf32, TENT4B, NRBF2, HYOU1, SUSD5, MORF4L1, IGFBP5, USP1, MED16, C5AR2, HIVEP2, ALDH1B1, ZNF12, BLOC1S2, MED17, GORAB, CDKN1B, HIC2, PIANP, GPR137B, CECR2, FAM234B, AP5Z1, ZNF678, TXK, CPT1A, FITM2, TXNDC17, CXorf38, MAPK1, WEE1, GPR157, ADAM17, GMPR, SPPL2A, FOXK1, CCSER2, ATP5MF-PTCD1, IQSEC2, DIO1, CYB5A, CBX8, WNT1, IDE, H2BC21, CCL5, RPL34, KLF7, RABGAP1L, PHLPP1, TOMM5, ULK1, ZNF317, TLCD2, WRN, IYD, POFUT1, CPSF7, TLR3, TBC1D24, TENM4, GEMIN4, FEM1C, CDC73, ABHD18, CENPL, F3, IHH, MOCS3, EIF2B5, MAP3K1, VAV3, BLTP3A, KLHL42, EIF3F, MET, GRAMD4, HS3ST1, ZNF618, ZNF662, GOLGA2, RTL8A
